Paper: PMC4750896
Source: Rummagene, which extracts columns of genes from supplementary tables. Genes are given as human symbols even where the study used another organism, and not in the table's order.

Column: cin-15-2016-015.nxml--GENE_1_REFERENCE_GENES
Caption: pairs of genes that could serve as a biomarker. These pairs are listed in **Table 2**  Table of TSPs produced from the analysis of the targets of HIF1A and FOXO to find a biomarker for differentiating HNSCC from normal tissue. Column one is the gene from the reference gene list, while column 2 provides the target of the TF identified by CoGAPS. The third column contains the score of the TSPHMOX1TFHIF3ABLNKSELL
Genes (5): MYBBP1A RHBDD1 COPS7B ZNF74 UBOX5

Column: cin-15-2016-015.nxml--GENE_2_TF_TARGETS
Genes (5): HMOX1 HIF3A TF SELL BLNK
